Gene lists read by software from the paper's tables and supplementary files (Rummagene). Names were converted to human gene symbols, whatever the organism studied; row order is not kept.

Genes (11): CCL20, CCR6, COL5A1, CXCR5, KIT, LTA, NCR1, RORC, TNF, TNFRSF11A, TNFSF11
Column: jciinsight-10-192550-s196.pdf-5-0

Paper: PMC12513481
